Paper: PMC10544321
Gene lists read by software from the paper's tables and supplementary files (Rummagene). Names were converted to human gene symbols, whatever the organism studied; row order is not kept.

Column: 13075_2023_Article_3149.nxml--The_m6A_regulators
Caption: MDSC. Overall, YTHDF2 may represent a unique therapeutic target for immune-mediated hepatitis [97] Table **3**  Regulators associated with M6A methylation in autoimmune diseasesIGFBP2IGF2BP3SMOC2METTL3WTAPRIPK2JAK3TNFRSF10AYTHDF2FTOALKBHALKBH5MTEEL14METTL3FTOYTHDF1YTHDF2
Genes (12): ALKBH1 ALKBH5 FTO IGF2BP3 IGFBP2 JAK3 METTL3 RIPK2 SMOC2 TNFRSF10A WTAP YTHDF2
